Paper: PMC11875146
Source: Rummagene, which extracts columns of genes from supplementary tables. Genes are given as human symbols even where the study used another organism, and not in the table's order.

Column: mmc1.xlsx-Table_S2-Unnamed_1
Genes (155): ABCA12, ABL2, ACSL1, ADAM33, ADGRF3, AGR2, ALB, ALOXE3, ALPL, ANKRD35, ANTXR1, APOLD1, ARG1, ARHGEF28, ASPHD1, ATG9B, BCAS1, BPIFB6, BPIFC, C4BPA, CARD14, CARMIL3, CATSPER4, CCN1, CD248, CDK3, CERS3, CFAP57, CLCNKA, CLDN17, CNNM1, COL11A2, CR2, CRCT1, CRIP1, CRISP3, CTTNBP2, DGKB, DLEC1, DNAH17, DNHD1, DOC2A, DZIP3, ELOVL7, EXOG, FAM221B, FBXO32, FUT1, GCNA, GKN2, GNB3, GNLY, GPNMB, GSDMC, HAL, HIC2, HK2, HSF4, HSF5, ID1, IFITM5, IKZF2, ITIH3, ITIH4, KCNJ2, KIFC2, KLF11, KLK11, KPRP, KRT19, KRT23, KRT8, LENG8, LIMD1, LRRCC1, LSM3, LYST, MASP2, MEGF6, MESP2, MMP9, MROH6, MUC20, NEB, NECAB2, NRBP2, NT5C, OSBPL7, PATL2, PDK4, PER1, PER3, PFKFB3, PGAM2, PI3, PLA2G4B, PLA2G4D, PLK5, PRAP1, PRR22, PSORS1C2, RAB38, REC114, RGS1, RGS7BP, RGS9, RHBDL1, RHCG, RNASE13, RPS12, RPS6KL1, RSKR, RUNX1T1, SCEL, SCX, SEC14L2, SLC26A7, SLC34A3, SLC39A5, SLC43A2, SLC4A9, SLC5A8, SLC6A20, SNAPC4, SNED1, SOAT1, SPAG8, SPC24, SPDYC, SPRN, SPTBN5, SRMS, STAG3, STARD9, STMN3, STRC, TC2N, TEKT1, TFF1, TK1, TMEM106A, TMEM119, TMEM229B, TMOD4, TMTC1, TNFSF10, TPT1, TTC21A, TXNDC16, WDR97, WNK2, ZBTB16, ZKSCAN8, ZNF333, ZNF624

Column: mmc1.xlsx-Table_S3-Unnamed_1
Genes (52): ABL2, ACP3, ADGRG7, ANKRD35, ARG1, ATG9B, CARD14, CCDC152, CD177, CD274, CDK3, CERS3, CLDN17, CPM, DLEC1, ELOVL4, EXOG, GDPD2, ID1, KIFC2, KLK10, KLK11, KLK13, KPRP, KRT4, LBP, LENG8, LIMD1, LSM3, MESP2, MLIP, MMP9, MROH6, MYO15B, PABPC1L, PLA2G4B, PLA2G4D, RNASEL, RPL30, RPS12, SLC26A9, SLC34A3, SLC6A14, SLC9A3, SMCR8, SOAT1, SPAG8, SPTBN5, TCN1, TPT1, TRPM2, XDH

Column: mmc1.xlsx-TableS7-Unnamed_2
Genes (183): ACOT7, ACOT8, ADIPOR2, ADRM1, AHSA1, ALDH2, APIP, APRT, ARPC1B, BCAS4, BCL7C, BLMH, BOP1, BRI3, CAB39L, CAPZB, CCM2, CCT5, CCT7, CDK2AP1, CDT1, CERS4, CFL1, CHMP1A, CIAPIN1, CRAT, CRTAP, CSNK1G2, CTH, DCTPP1, DDX39A, DTYMK, DUSP6, DYNC2I2, EARS2, ELOF1, EMC3, EXOSC4, FAM32A, FARSB, FDPS, FIZ1, FKBP4, GABARAP, GALT, GAR1, GCAT, GMPPB, GNG5, GPR108, GPS1, GRINA, H2AZ1, HNRNPAB, HSP90AB1, ID1, IFRD2, ILF2, ISG15, ISOC2, JAGN1, KATNB1, KLHDC3, LAMTOR2, LANCL2, LGALS3BP, LPCAT3, LRFN4, LRRC59, LSM4, LSM7, MAD2L2, MCM2, MCM3, MCM4, MCM5, MCM7, MESD, MID1IP1, MIEN1, MIF, MLF2, MON1A, MRPL18, MRPL20, MRPL24, MRPL40, MRPL41, MRPL50, MSRB1, MSRB2, MYBL2, MYLIP, NAA20, NCK2, NHP2, NOC2L, NOP10, NTHL1, NTMT1, NUDC, NUTF2, NXT1, OAZ1, OAZ2, PCNA, PDAP1, PDIA4, PEPD, PGP, PHB1, PHLDA3, PIH1D1, PLVAP, PNO1, POLR2E, POLR2F, POLR2L, PPM1G, PRKAG1, PRMT5, PRMT6, PSMA1, PSMB2, PSMD8, PTMA, PTPA, PYCR1, RAN, RANBP1, RBM8A, REXO2, RFC2, RFC3, RHBDD2, RHOD, RMI2, RNF26, RPL7L1, RRAD, RRP1, RUVBL1, RUVBL2, S100A14, SAE1, SHARPIN, SKIC8, SLC29A1, SLC50A1, SLC7A5, SLC7A6OS, SNRPC, SNRPD1, SNRPD2, SNRPD3, SNRPF, SOX12, SRA1, STK11, TBL1X, TBL3, TCN2, TECR, TGFB1, TIMM50, TMED10, TMEM120A, TMEM165, TMEM200B, TMEM223, TOMM34, TPT1, TSPAN13, TYMS, UBE2J2, UBE2M, USP39, VARS1, VMA21, YIF1B, YKT6, ZDHHC12, ZNF593

Column: mmc1.xlsx-TableS8-Unnamed_2
Genes (126): ACOT7, ACOT8, ADIPOR2, ADRM1, AHSA1, AMDHD2, AP2B1, APRT, ARFIP2, ARPC1B, ASCC2, ATP1A1, BCL7C, BOP1, CAPZB, CASTOR1, CBS, CCM2, CCT7, CFL1, CHMP1A, CIAPIN1, CIB1, CRAT, CRTAP, CSNK1G2, CTH, DCTPP1, DDX39A, DTYMK, DXO, EARS2, ELOF1, ELOVL1, ENO1, ENPP2, EXOSC4, FAM32A, FDPS, GFUS, GMPPB, GNB1L, GNG5, GOT2, GPR108, GPS1, GRINA, HMGCL, ID1, IFRD2, IGFBP3, ILF2, ISYNA1, ITPK1, JPT1, LGALS3BP, LRRC59, LSM7, MAD2L2, MCM7, MESD, MIEN1, MIF, MLF2, MPI, MRPL24, MRPL38, MRPL41, MSRB1, NOC2L, NOP10, NR2F6, NTMT1, OTUB1, PAQR6, PDAP1, PGP, PHLDA3, PIH1D1, PNO1, POLR2E, POLR2F, PPIH, PPM1G, PRKAG1, PRMT6, PSMB2, PSMD8, PTDSS1, PTRH2, PYCR1, RAN, RANBP1, RBP1, REXO2, RFC2, RUVBL1, RUVBL2, S100A14, SAE1, SCAND1, SHARPIN, SLC16A5, SLC29A1, SMYD2, SNRPB, SNRPC, SNRPD2, SNRPD3, SNRPF, SRA1, SRI, TAGLN2, TECR, TGFB1, TIMM50, TNFRSF6B, TOMM34, TPT1, TRABD, TSEN54, UBE2M, VARS1, VSIR, YKT6, ZNF593
